Gene lists read by software from the paper's tables and supplementary files (Rummagene). Names were converted to human gene symbols, whatever the organism studied; row order is not kept.

Genes (7): EZH2, FOXC2, HDAC9, KLF8, PRRX1, SIX1, TCF3
Column: 12943_2016_Article_576.nxml--EMT-TFs

Paper: PMC5282886
